Paper: PMC8149454
Source: Rummagene, which extracts columns of genes from supplementary tables. Genes are given as human symbols even where the study used another organism, and not in the table's order.

Column: 41467_2021_23216_MOESM5_ESM.xlsx-TableS6-Unnamed_10
Caption: is comparable with observed binding peaks in human pancreatic islet cells analysed with ChIPseq (18,294)**3**  Supplementary Data 3
Genes (1534): A1CF, AAAS, AADAT, ABCA1, ABCA5, ABCC5, ABCC8, ABCD3, ABCF3, ABCG1, ABCG2, ABHD12, ABHD13, ABHD15, ABHD3, ABL1, ABLIM1, ACAA1, ACADS, ACAN, ACAT1, ACLY, ACMSD, ACO2, ACOT8, ACSF2, ACSL1, ACSS3, ACVR1, ADAM17, ADCY10, ADCY2, ADCY5, ADGRV1, ADH5, ADK, ADRA2A, ADRB2, ADSS2, AFDN, AFG3L2, AGAP1, AGBL4, AGMO, AGPS, AGXT2, AHCYL2, AHI1, AIFM3, AK2, AKAP13, AKAP7, AKAP9, AKTIP, ALDH1L2, ALDH8A1, ALG10, ALG14, ALG8, ALKBH5, AMBRA1, AMD1, AMOT, ANKFN1, ANKRD16, ANKRD28, ANKRD46, ANKRD50, ANKRD53, ANKRD6, ANKS1B, ANXA7, AOAH, AP1S2, AP2B1, AP4E1, APBB2, APC, APEH, APH1A, APIP, APRT, AQP9, AQR, ARB2A, ARFGEF1, ARG1, ARHGAP10, ARHGAP12, ARHGAP18, ARHGAP24, ARHGEF12, ARHGEF3, ARID1B, ARID5B, ARL16, ARL2BP, ARL5B, ARMC1, ARMC8, ARNT, AS3MT, ASAH2, ASAP1, ASCC1, ASCL1, ASNSD1, ASPH, ASPM, ASRGL1, ATG13, ATG4B, ATG9A, ATL2, ATM, ATOH1, ATOH8, ATP1B1, ATP5F1B, ATP5PB, ATP6AP2, ATP6V0A1, ATP6V1A, ATP7A, ATXN1, B3GLCT, B4GALT7, B4GAT1, B9D2, BAHD1, BAIAP2L1, BAMBI, BANP, BAZ2B, BBS1, BCAT2, BCCIP, BCHE, BCL11A, BHMT2, BIN1, BLZF1, BMP2, BMP7, BMPR1B, BMPR2, BOC, BRAP, BRD2, BRD7, BRF1, BRF2, BRI3, BSDC1, BSX, BTBD17, BTBD3, BTRC, BUD13, C12orf57, C17orf75, C1D, C1GALT1, C2CD5, C8orf74, C8orf76, CACNA2D2, CACNB2, CACYBP, CADPS, CALM2, CALR, CALU, CAMK2D, CAND1, CAPN3, CAPN5, CAPRIN1, CAPSL, CAPZA1, CARS1, CASD1, CASP10, CASP2, CASP3, CASZ1, CBFB, CBLB, CCDC178, CCDC18, CCDC34, CCDC59, CCDC77, CCDC86, CCDC88A, CCDC90B, CCM2, CCN2, CCNDBP1, CCNJ, CCNL1, CCNY, CCP110, CCT3, CD2AP, CD9, CDC14A, CDC16, CDC25A, CDC42BPA, CDC50A, CDC5L, CDC6, CDC73, CDIN1, CDK1, CDK16, CDK20, CDK5RAP1, CDK5RAP3, CDKL1, CDPF1, CDS2, CECR2, CELF2, CELF3, CELSR1, CENPE, CENPP, CEP44, CEP76, CFAP221, CFAP263, CFAP298, CFAP77, CFDP1, CFL2, CHCHD5, CHD1, CHD9, CHLSN, CHMP1B, CHMP3, CHMP7, CHN1, CHRAC1, CHRD, CHST15, CIAO2A, CIC, CLCN2, CLCN3, CLINT1, CLN8, CLOCK, CLPB, CLSTN1, CLTC, CMIP, CMPK1, CMSS1, CNGA3, CNGB1, CNKSR3, CNOT10, CNOT3, CNP, CNRIP1, CNTD1, CNTN5, COASY, COG1, COMMD3, COMMD7, COMMD9, COPB2, COPS4, COPS7B, COPS8, COPZ1, CORO2B, COX11, COX5A, CP, CPD, CPE, CPNE8, CPVL, CREBBP, CREBRF, CRELD2, CRHBP, CRIM1, CRIPTO, CROT, CRYZ, CSGALNACT1, CSNK1A1, CSNK1D, CSTF3, CTBP2, CTDSPL, CTH, CTNNAL1, CTNNB1, CTSZ, CTU1, CUBN, CUEDC1, CUEDC2, CUL2, CYB5A, CYP2C8, CYTH1, DAP, DARS1, DAZAP1, DCAF8, DCDC2, DCTN2, DCTN3, DDC, DDI2, DDO, DDR2, DDX18, DDX27, DDX31, DDX41, DDX46, DEGS1, DENND2B, DENND4A, DEPTOR, DGCR2, DGKB, DHCR24, DHRS7, DHRS9, DHX33, DHX38, DHX8, DICER1, DIP2C, DIPK1A, DIRAS2, DIS3L, DISP1, DIXDC1, DLD, DLG1, DLL1, DMAP1, DMTF1, DNAH3, DNAH5, DNAH7, DNAJA1, DNAJB11, DNAJB4, DNAJC1, DNAJC12, DNAJC13, DNAJC2, DNAJC22, DNAJC7, DNHD1, DNM1L, DOCK1, DOCK9, DOK5, DOT1L, DPH6, DPP6, DPY19L3, DPYD, DPYS, DRC3, DRC9, DRD2, DSCAM, DSTYK, DTL, DTWD1, DTX4, DUSP10, DUSP12, DUSP19, DVL3, DYNC1H1, DYNLT5, DYRK1A, DYRK4, ECT2L, EDC4, EDEM2, EEF1A2, EEF1E1, EFCAB14, EFCAB6, EFNB2, EFR3A, EGFLAM, EGLN1, EHBP1, EIF2AK4, EIF2B1, EIF2B4, EIF2B5, EIF2D, EIF3D, EIF3F, EIF5, ELAVL4, ELF2, ELL, ELMO1, ELP4, EMC3, EMC4, EML1, ENOSF1, ENOX1, ENTPD7, EPB41L3, EPC1, EPG5, EPHA4, EPS15L1, EPS8, ERGIC1, ERH, ERI3, ERLIN1, ERO1B, ESRP1, ESRRG, ETFA, ETFDH, ETV1, EVI5L, EXD2, EXOC2, EXOC4, EXT1, EYA1, EZH1, FAF1, FAIM, FAM135A, FAM13A, FAM161A, FAM167A, FAM184A, FAM20B, FAM47E, FAM8A1, FASN, FAT1, FAT4, FBH1, FBXL14, FBXL18, FBXO22, FBXO31, FBXO33, FBXO7, FBXW7, FBXW8, FDXR, FECH, FGFR1, FGFRL1, FH, FHL2, FICD, FIP1L1, FITM2, FJX1, FNBP1, FNDC3A, FNTB, FOXJ3, FOXK1, FOXL1, FOXN3, FOXO3, FOXP1, FRK, FRMD4A, FRY, FSHR, FSTL1, FSTL5, FTCD, FUBP3, FURIN, FUT8, FYRD1, FZD5, G2E3, G3BP2, GALM, GALNT10, GALNT13, GAPDH, GAS2, GATAD2A, GBA1, GBX1, GCC2, GCLM, GCN1, GCNT3, GDA, GEMIN6, GET1, GFM2, GFPT1, GGACT, GIN1, GINS2, GK, GLCE, GLDC, GLIS2, GLMN, GLS, GLUD1, GNA12, GNAI1, GNAQ, GNAS, GNL3L, GNPAT, GNPDA2, GORASP2, GPC6, GPCPD1, GPD2, GPR19, GRB2, GRIPAP1, GRK3, GRM3, GRWD1, GSE1, GTF2B, GTF2E2, GTF3A, GTF3C5, GTF3C6, GTPBP1, GTPBP4, GUK1, HACD2, HADH, HAND2, HAPSTR1, HCN4, HDAC2, HDAC4, HDHD2, HECTD4, HES1, HEXIM1, HEY1, HGD, HHEX, HIBADH, HIF1AN, HIKESHI, HIP1, HIPK2, HK2, HMGB1, HMGCR, HNRNPD, HNRNPUL1, HOXA1, HOXA3, HOXB2, HPF1, HPGD, HPS1, HS2ST1, HSDL1, HSF2BP, HSP90AA1, HSP90B1, HSPA9, HUWE1, ICE2, ICMT, ID2, IFI44L, IFT74, IGF2BP2, IHH, ILRUN, ING1, ING3, INO80C, INPP4A, INPPL1, INSIG2, INTS12, INTS14, INTS3, INTS5, INVS, IP6K1, IPMK, IPO13, IPO9, IQCH, IQGAP1, IRF2, IRF2BPL, IRS1, ISOC1, ISYNA1, ITM2A, ITSN1, ITSN2, IVNS1ABP, IWS1, JADE1, JAGN1, KANK1, KANSL3, KAT14, KAT7, KATNAL2, KCNA2, KCND3, KCNIP4, KCNK16, KCNK2, KCNK9, KCNMA1, KCTD10, KCTD16, KCTD5, KDM1A, KIAA0319L, KIAA0930, KIAA1217, KIAA1958, KIF2A, KIF3B, KIFC3, KIRREL3, KLF7, KLHL2, KNDC1, KNTC1, KPNA3, KPNA6, KXD1, KY, LACTB2, LAMB1, LAMTOR3, LAMTOR5, LAPTM4A, LARP4, LARS2, LATS1, LDLRAP1, LGALS9, LGMN, LGR4, LHFPL7, LIG4, LIN54, LINS1, LMNA, LMNTD1, LMO3, LNX2, LONP2, LPIN1, LRIG3, LRMDA, LRP2BP, LRRC1, LRRC15, LRRC20, LRRC74A, LRRCC1, LRRFIP2, LSG1, LSM5, LTO1, LUC7L3, MACROH2A1, MAF, MAN1A2, MAOA, MAP10, MAP2K1, MAP2K5, MAP3K12, MAP3K7, MAP3K9, MAP4, MAPK10, MAPK14, MAPKAPK2, MAPKAPK5, MAPRE3, MATR3, MB21D2, MBNL2, MBOAT1, MBTPS2, MCF2L, MCFD2, MCM3, MCM9, MDM4, MECOM, MED14, MED17, MED23, MEF2A, MEGF6, MEIS1, MEOX2, MESD, MEST, METAP1, METTL15, METTL24, METTL27, MGAM, MGAT4A, MGAT5, MICOS10, MICU1, MID1IP1, MIDN, MIS18BP1, MITD1, MITF, MKI67, MKKS, MKS1, MLEC, MLLT1, MLXIPL, MLYCD, MMD, MNT, MNX1, MOK, MORC3, MOSPD2, MRPL1, MRPL18, MRPL37, MRPL40, MRPL47, MRPS18A, MRPS23, MRPS31, MRPS33, MRPS9, MRTFB, MSL2, MSX2, MTF1, MTF2, MTFMT, MTHFS, MTMR10, MTMR3, MTMR7, MTOR, MTPN, MTR, MTSS1, MTUS2, MTX2, MXI1, MYB, MYCBP, MYCBP2, MYEF2, MYF5, MYH10, MYLIP, MYO1E, MYRIP, MYSM1, MYT1L, NAB1, NAGLU, NARS1, NAV2, NAXD, NBEA, NBR1, NCALD, NCAPH2, NCBP1, NCK2, NCKAP5, NCOA1, NCOA7, NDUFB11, NDUFS2, NDUFS7, NDUFV2, NEBL, NEIL3, NEK10, NEK11, NEK7, NEMF, NEO1, NEURL1, NEUROD1, NF2, NFE2L1, NFIL3, NFKBIA, NGDN, NGFR, NHLRC2, NINL, NIPAL2, NKX2-2, NKX6-2, NMRK1, NNT, NOC2L, NOL10, NOL6, NOM1, NPAS3, NPR1, NPRL2, NR2C2, NR2E1, NR2F1, NR4A2, NR5A2, NRCAM, NRDE2, NRF1, NRG2, NRXN1, NSMAF, NSMCE2, NT5C2, NT5DC3, NTN1, NUAK1, NUB1, NUCB2, NUDCD1, NUDCD3, NUDT12, NUDT19, NUDT21, NUDT6, NUDT7, NUDT9, NUP107, NUP205, NUP42, NUP93, NXN, NXNL2, OAS3, OGA, OGFRL1, OGT, ONECUT2, OSBPL9, OSGIN2, OTOF, OTOP3, OTUD3, OTX2, OVCH1, OVOL1, PABPC1, PABPN1, PACSIN1, PAH, PAIP1, PAK3, PAM, PANK4, PAPOLA, PAQR5, PARP12, PARP2, PARP4, PARVB, PATL1, PAX2, PAX6, PAXBP1, PBX1, PC, PCBD1, PCF11, PCID2, PCM1, PCNP, PCSK1, PCSK2, PDCD6, PDCD6IP, PDCL, PDE2A, PDE3A, PDE4D, PDE8B, PDE9A, PDP1, PDSS2, PDXDC1, PDXK, PDZD8, PEF1, PELI2, PEMT, PES1, PEX13, PEX3, PFAS, PFDN5, PGBD4, PGLS, PGM1, PGM2, PGM3, PHACTR1, PHB2, PHF12, PHF6, PHGDH, PHKB, PHLDB2, PHLPP1, PHTF2, PHYHD1, PHYHIP, PI4K2B, PI4KB, PIAS2, PIGB, PIGG, PIK3AP1, PIK3C3, PIP5K1A, PIPOX, PISD, PITPNM2, PITX2, PIWIL2, PKD1L1, PKM, PKN2, PKNOX2, PLA2G1B, PLA2G6, PLCB4, PLCE1, PLCG1, PLCXD3, PLD1, PLEKHA5, PLEKHA6, PLEKHF2, PLGRKT, PLK2, PLPP6, PMFBP1, PMPCB, PMVK, PNKD, PNP, PNPO, POC1A, POGZ, POLE4, POLL, POLR2D, POLR2E, POLR2H, POLR3A, POLR3B, POMGNT1, POMT2, POP5, PPARG, PPEF1, PPIF, PPIL1, PPIL2, PPM1D, PPM1K, PPME1, PPP1CB, PPP1R12A, PPP1R7, PPP1R8, PPP2R2A, PPP3CA, PPP4R1, PPP4R4, PPP5C, PRDM1, PRDM10, PRDM14, PRELID3B, PRKAA2, PRKAG2, PRKAR1A, PRKCA, PRKCE, PRKCSH, PRKG1, PRMT5, PRMT9, PROM1, PROX1, PRPF4, PRPS1, PRRC2C, PRSS23, PSAP, PSAT1, PSEN2, PSMB4, PSMB6, PSMD1, PSMD12, PSMD5, PSMD6, PTBP3, PTCH1, PTDSS1, PTGER4, PTGR3, PTK2, PTP4A2, PTPN1, PTPN4, PTPN9, PUM3, PXN, PXYLP1, PYCR2, PYM1, QSOX1, QTRT2, RAB11B, RAB18, RAB23, RAB2A, RAB33B, RAB3C, RAB3GAP2, RAB3IP, RAC1, RACGAP1, RAD52, RALGPS1, RAN, RAP1GAP, RAPGEF1, RAPGEF2, RARB, RARS1, RASEF, RASGEF1B, RASGRF1, RASGRP3, RASL11B, RASSF8, RASSF9, RBBP5, RBFOX2, RBM10, RBM17, RBM25, RBM28, RBM48, RBPMS, RDX, RECQL5, REPS1, RERE, RETREG3, REV1, RFC1, RFESD, RFFL, RFT1, RFX4, RFX6, RFX7, RGMB, RGN, RGS3, RHBDD1, RHOBTB1, RHPN2, RIC1, RIMBP2, RIOK1, RIOK2, RMDN2, RNF14, RNF141, RNF150, RNF213, RNF217, RNF220, RNF38, RNFT2, RNLS, RO60, ROBO2, ROCK2, ROR1, RORA, ROS1, RP2, RPAIN, RPL15, RPL18A, RPL22, RPL24, RPL27, RPL37, RPLP1, RPRD1B, RPS11, RPS13, RPS16, RPS19, RPS20, RPS26, RPS3, RPS6, RPS7, RPTOR, RPUSD2, RRP15, RSAD2, RSPH14, RSPH4A, RSPRY1, RTCB, RTN4, RUNX1, RUNX1T1, RUVBL2, RXYLT1, RYK, RYR2, SAFB2, SAMD11, SARAF, SARS1, SART3, SASS6, SBK1, SCAI, SCARB2, SCD, SCFD1, SCLY, SCMH1, SCNN1A, SCOC, SCUBE1, SDHAF3, SEC14L1, SEC14L2, SEC24B, SEC31A, SECISBP2L, SEL1L, SELENOH, SEMA6D, SENP6, SERBP1, SERINC5, SESN1, SESTD1, SETD6, SF1, SF3B1, SFRP5, SFT2D2, SGK3, SGPP2, SGSM1, SGSM3, SH2D3C, SH3GL1, SIAH1, SIK2, SINHCAF, SIPA1L1, SIVA1, SKAP2, SLC12A8, SLC16A12, SLC1A2, SLC1A3, SLC20A2, SLC25A10, SLC25A14, SLC25A30, SLC25A36, SLC25A45, SLC29A3, SLC2A1, SLC30A9, SLC31A1, SLC35E1, SLC35F6, SLC38A11, SLC39A10, SLC39A11, SLC39A12, SLC39A13, SLC39A14, SLC44A1, SLC46A2, SLC47A1, SLC60A1, SLC60A2, SLC6A17, SLC6A4, SLC7A2, SLC7A6, SLC7A8, SLC8A3, SMAD3, SMAD5, SMAP2, SMARCA4, SMARCD1, SMARCE1, SMC2, SMC3, SMC5, SMG7, SMIM14, SMOC1, SNAI2, SNAP25, SND1, SNIP1, SNRNP200, SNRPC, SNTB1, SNX25, SNX27, SNX4, SORL1, SORT1, SOX2, SOX4, SOX5, SOX9, SP4, SP5, SPAG9, SPART, SPAST, SPATA6, SPATA7, SPATS1, SPCS3, SPEN, SPIRE1, SPMIP5, SPRED2, SPSB1, SPTBN1, SPTLC2, SPTSSA, SRBD1, SRF, SRGAP1, SRM, SRP9, SRRM1, SRRT, SRSF7, SSBP3, SSTR1, SSU72, STAM2, STARD10, STARD13, STARD7, STAT1, STIM1, STK38L, STK40, STOM, STOML2, STRIP1, STX1A, STX6, STXBP4, SUPT4H1, SUZ12, SVOP, SVOPL, SYF2, SYT17, SYT4, SYT7, SYTL5, TACO1, TAF11, TAF6, TAMALIN, TAT, TATDN2, TBC1D4, TBC1D9, TBCC, TBPL1, TCAIM, TCF12, TCF24, TDP2, TEAD1, TEP1, TFG, TGOLN2, TH, THAP12, THAP2, THG1L, THOC1, THRA, THSD4, TIAL1, TIAM2, TIMELESS, TIMP1, TJAP1, TK2, TKT, TLCD4, TLE4, TLK1, TM9SF3, TMC5, TMCC1, TMEM161B, TMEM164, TMEM179, TMEM181, TMEM184C, TMEM201, TMEM220, TMEM222, TMEM41A, TMEM65, TMEM9, TMEM94, TMOD1, TMPRSS15, TNFAIP8, TNK2, TOB2, TOE1, TOLLIP, TOMM40, TOP3B, TOX3, TP53BP2, TP53INP1, TP63, TPCN1, TPK1, TPM1, TPP2, TPRG1L, TRAF3, TRAK1, TRAPPC12, TRAPPC3, TRERF1, TRIM2, TRIP4, TRMT1, TRMU, TRPM6, TSC22D1, TSG101, TSPAN3, TSPAN9, TSSK1B, TTBK2, TTC3, TTC39B, TTC4, TTC7B, TTC8, TTI2, TTLL2, TXN, TXNL1, TYW2, U2AF2, U2SURP, UBA1, UBAP1, UBASH3B, UBC, UBE2D2, UBE2G1, UBE2J1, UBE2O, UBE2S, UBE3A, UBE3C, UBL3, UBQLN1, UBR4, UBR5, UBTD2, UBXN11, UFC1, UGCG, UNC13B, UNC5C, UNG, UNK, UPF1, USO1, USP2, USP20, USP25, USP3, USP30, USP38, USP47, USP48, USP5, USP6NL, USPL1, UTP25, UTP3, VAT1L, VEPH1, VGLL4, VIM, VIPAS39, VIRMA, VMA21, VNN1, VPS13A, VPS13B, VPS25, VPS26C, VPS35, VPS37A, VPS51, VRK1, VWA5A, WARS1, WDR31, WDR36, WDR37, WDR4, WDR44, WDR59, WDR62, WDSUB1, WIPI2, WLS, WNT6, WNT8A, WTAP, WWP2, XBP1, XIRP2, XKR4, XPO1, XPO7, XPR1, XRCC2, XRCC4, XRN2, XYLT1, YAP1, YEATS4, YTHDC1, ZC3H10, ZC3H12C, ZC3H14, ZC3H15, ZCCHC10, ZCCHC9, ZDHHC16, ZEB1, ZER1, ZFAND3, ZFAND5, ZFHX3, ZFP36L1, ZFPM2, ZFYVE28, ZMAT3, ZMYND11, ZMYND8, ZNF207, ZNF362, ZNF367, ZNF503, ZNF507, ZNF609, ZNF622, ZNRF3, ZRANB1
